Paper: PMC12222854 (part 8 of 8)
Source: Rummagene, which extracts columns of genes from supplementary tables. Genes are given as human symbols even where the study used another organism, and not in the table's order.

Column: 41598_2025_7579_MOESM5_ESM.xlsx-Uterus-DDX11L1
Genes (1563): A1BG AASDH ABCA1 ABCC12 ABCF1 ABT1 ACAD10 ACKR3 ACOT8 ACOX2 ACSF2 ACTL9 ADAMTS6 ADAMTS9 ADCK1 ADCYAP1 ADGRE2 ADGRG4 ADIG ADO ADORA1 ADPRHL1 ADRA1A AGAP2 AGAP6 AGAP9 AGBL1 AGO4 AGT AGXT AHCY AIPL1 AJUBA AKAP3 AKR1B15 AKT2 ALDH3A1 ALG3 ALG8 ALKBH2 ALKBH3 ALOX15B ALX1 ALX4 AMT ANAPC10 ANAPC15 ANGPTL8 ANK2 ANKRD40CL ANKRD49 ANPEP ANTXR1 ANXA9 AOC1 AOC3 AP3B1 APBB1IP APOA1 APOB APOBEC3A APOBEC3B APOBEC3C APOC1 APOC3 APOL1 APOL2 APOL6 AQP1 AQP6 AQP7 ARAP1 ARCN1 AREL1 ARFIP1 ARFIP2 ARGLU1 ARHGAP24 ARHGAP27 ARHGAP31 ARHGEF25 ARL11 ARMC3 ARMC9 ARMCX2 ARMCX3 ARMCX5-GPRASP2 ARMCX6 ARPP21 ARSJ ART3 ARX ASB12 ASB3 ASCC3 ASCL5 ASGR2 ASIC2 ASTN1 ASZ1 ATG2A ATG4C ATP2A1 ATP2B4 ATP5F1B ATP5MF ATP5MG ATP6V1B1 AURKC AVPR1A AVPR2 AXDND1 B2M B3GALT5 B4GALNT2 BANP BARHL1 BBS2 BCDIN3D BCKDHA BECN1 BEND4 BEST1 BHLHE22 BHMT BIRC3 BLOC1S4 BLZF1 BMERB1 BOD1L2 BORCS6 BPGM BPIFB1 BPIFB3 BRD4 BRD8 BRWD3 BSND BST2 BSX BTBD8 BTF3 C10orf105 C10orf88 C11orf86 C11orf87 C12orf57 C13orf46 C16orf46 C17orf75 C18orf63 C1QA C1QL2 C1QL3 C1QTNF4 C1QTNF6 C1R C1RL C1S C1orf210 C1orf87 C20orf141 C21orf58 C3 C4B C5orf34 CA3 CA9 CACNA1S CACNA2D4 CACNG2 CACNG8 CALHM1 CALML4 CAMKMT CAPN2 CAPN9 CAPS2 CARD14 CARHSP1 CARS1 CARTPT CASKIN2 CASP8 CATIP CAV1 CBS CBX5 CCDC120 CCDC126 CCDC152 CCDC167 CCDC174 CCDC175 CCDC184 CCDC188 CCDC194 CCDC197 CCDC60 CCDC69 CCDC7 CCDC81 CCDC97 CCER1 CCK CCKBR CCN5 CCNB1 CCNT1 CCR7 CCT3 CCT8 CD34 CD5 CD6 CD70 CD74 CD79B CD81 CDA CDC123 CDC14C CDC42EP5 CDH16 CDH23 CDH6 CDHR2 CDKAL1 CDO1 CDX2 CEACAM1 CEACAM4 CEL CENPE CENPVL3 CEP15 CEP70 CES3 CFAP157 CFAP206 CFAP298-TCP10L CFAP299 CFAP300 CFAP36 CFAP43 CFAP57 CFAP69 CFAP70 CFAP95 CFP CFTR CGB5 CHAC2 CHCHD1 CHCHD3 CHCHD5 CHEK1 CHM CHRNB1 CHST8 CILK1 CILP CKLF CKLF-CMTM1 CKMT2 CLEC14A CLEC19A CLP1 CLVS1 CLXN CMSS1 CMTM5 CMYA5 CNFN CNN1 CNPY1 CNRIP1 CNTN2 CNTNAP5 CNTRL COG3 COG4 COIL COL13A1 COL1A2 COL21A1 COL22A1 COL25A1 COL26A1 COLGALT2 COPS4 COPS7A COQ5 COX14 COX17 COXFA4 COXFA4L2 CPED1 CRADD CRCP CREB3L3 CRHR2 CROCC CSAG1 CSDC2 CSE1L CSF1 CSF2 CSF2RB CSF3 CSF3R CST9 CSTF3 CT45A1 CT45A3 CT45A8 CT45A9 CTAGE15 CTAGE6 CTAGE9 CTSW CUL5 CWC25 CWC27 CWF19L1 CXCL5 CXXC4 CYB561 CYP11A1 CYP11B1 CYP27C1 CYP2D6 CYP2D7 CYP4F11 CYP7B1 CYTL1 DAD1 DAO DARS2 DBX1 DCAF13 DCAF8 DCAKD DCDC1 DCHS1 DCLRE1C DDI1 DDO DEPDC1B DEPP1 DGKZ DGLUCY DHFR2 DHX15 DHX29 DIAPH2 DIMT1 DIRAS2 DLD DMAC2 DMD DMRT2 DMRT3 DMRTA1 DNAAF6 DNAH17 DNAH9 DNAJA4 DNAJC14 DNAJC2 DNAJC24 DNAJC5G DNASE2 DOK4 DPM3 DPPA5 DRC11 DRC12 DRC7 DRGX DSE DTNA DTX3 DTX4 DUSP12 DYNC2H1 DYNLRB2 DYNLT5 DYRK4 EBNA1BP2 ECHDC1 EDN1 EDN3 EEF1AKMT2 EEF1AKMT4 EFCAB12 EFHC2 EFHD1 EFNB1 EHD3 EID2 EIF2B1 EIF2S3B EIF4EBP3 ELF3 ELF5 EMC3 EMC4 EN1 ENO4 ENTREP1 ENY2 EPHA1 EPHA10 EPHA3 ERBB2 ERCC6L ERICH6B ERLEC1 ERLN ESCO1 ETAA1 ETNPPL ETV2 EVX1 EXO1 EXOSC5 EXTL1 EYA3 EZHIP F2 FAM111B FAM120C FAM174B FAM237A FAM25A FAM9A FAM9B FANCD2 FCER1G FCF1 FCGBP FCGRT FDPS FFAR4 FGD3 FGF10 FGF17 FGFR4 FHL1 FIBIN FIRRM FITM2 FKBP6 FLT3LG FMO4 FOXL1 FOXN1 FOXO4 FOXS1 FREM2 FSAF1 FSTL5 FUCA2 FUT2 FYB2 FYTTD1 GAB4 GABBR1 GABPB2 GABRA2 GABRA5 GADL1 GAGE12C GAGE12D GAGE12F GAGE12H GAGE12I GAGE13 GAL3ST4 GALK2 GANC GAP43 GAPDHS GAS2L2 GAS2L3 GASK1A GATA4 GATB GBP2 GCNT7 GDAP1L1 GDF15 GDF2 GDPD2 GEM GEMIN2 GEMIN7 GET1 GGT6 GH1 GHRHR GIMAP8 GIN1 GIPR GJB1 GJC3 GJD3 GLA GLI1 GLIPR1L2 GLIS2 GLMP GLOD5 GLRA1 GLRA3 GLT8D2 GLTPD2 GLUD2 GLYATL1 GMCL2 GMPR2 GNA15 GNG11 GNG14 GNG8 GNPAT GOLGA8N GOLGA8R GOLPH3L GORAB GOT1 GP5 GPATCH11 GPATCH2L GPHA2 GPN2 GPR158 GPR17 GPR35 GPR37L1 GPR42 GPR50 GPR62 GPRIN2 GRAPL GRB7 GRIA4 GRID2 GRIP2 GRM4 GSG1L2 GSPT2 GSTA4 GTF2E1 GTF2H2 GTF2H3 GTF2H4 GTF2IRD2 GTF2IRD2B GTF3C2 GTPBP10 GTPBP8 GUCA2B H1-8 H2AC18 H2AC19 H2BC18 H3C14 H3C15 H3Y1 H4C11 H4C12 H4C15 H4C9 HAND2 HAP1 HAPLN4 HARS1 HARS2 HAX1 HCK HEATR1 HEATR6 HECA HELT HENMT1 HERC6 HFE HIF1AN HIF3A HIPK4 HLA-DMA HLA-DOA HLF HM13 HMCN1 HMGN5 HNF1A HORMAD2 HOXA3 HOXA6 HOXA7 HOXB1 HOXB13 HOXB4 HOXB7 HOXC5 HOXD12 HOXD9 HPD HPGD HRCT1 HRH1 HSD17B1 HSFX1 HSFX2 HSH2D HSPA4 HSPB7 HSPH1 HTR1E HTR3A HTR5A HYAL1 HYDIN IDH3B IFI27 IFI35 IFITM2 IFNL3 IFT52 IGFN1 IGSF1 IGSF21 IL17B IL1RAP IL1RN IL27 IL2RB IL34 IL36R IL4I1 IMMP1L IMMT IMPA1 ING4 INHBE INO80B INSL4 INTS2 INTS8 IRF9 IRGC ISLR ISY1-RAB43 ITFG2 ITGA1 IWS1 IZUMO1 IZUMO2 JAM2 JPH2 KBTBD12 KCNE5 KCNJ8 KCNK10 KCNN2 KDM5C KHDC1 KIAA1143 KICS2 KIF15 KIF20A KIFBP KIFC3 KISS1 KLF17 KLHDC7A KLHL35 KLK14 KLK2 KLK3 KLK7 KNL1 KNSTRN KRABD4 KRT14 KRT15 KRT3 KRT4 KRT9 KRTAP10-11 KRTAP10-7 KRTAP2-1 KRTAP5-10 KRTAP5-3 KRTAP5-4 KRTAP9-8 L1CAM L3MBTL3 LAG3 LAMA2 LAMA4 LAMB3 LANCL2 LCE1A LCN2 LDAH LEFTY1 LEFTY2 LEO1 LETMD1 LGALS7B LGALS9 LGALS9C LGR5 LIAS LIF LILRB3 LIMS2 LIN28A LINGO1 LIPJ LMTK2 LOC122455340 LOC122455342 LOC728743 LOXHD1 LRG1 LRGUK LRIF1 LRPPRC LRR1 LRRC15 LRRC25 LRRC49 LRRC4B LRRIQ1 LRRN4 LRRN4CL LRRTM1 LRTM2 LSM6 LTA LTBP1 LTBP4 LTF LTK LTV1 LVRN LYRM1 LZTFL1 MACF1 MAGEA1 MAGEA12 MAGEA2 MAGEA2B MAGEA9 MAGEA9B MAGEB17 MAGEC1 MAGEH1 MALSU1 MAMDC2 MANEAL MAP2K5 MARK3 MARK4 MARS1 MATK MCCC2 MCM8 MCMDC2 MDH1 MDN1 MDP1 MECOM MED18 MED25 MED28 MED30 MED4 MEFV MEIOSIN METAP1D METTL14 METTL17 METTL18 MGAT5B MICA MICAL2 MICB MICU3 MID1 MID1IP1 MID2 MITD1 MKRN3 MLH1 MLKL MLXIPL MMACHC MOB3B MORC1 MOS MOSPD3 MOV10 MOV10L1 MPG MPL MPZL3 MRE11 MRFAP1L1 MRGPRG MRPL1 MRPL16 MRPL30 MRPL50 MRPL58 MRPS15 MRPS18B MRPS22 MRPS25 MRRF MRS2 MSTO1 MT1E MT4 MTERF1 MTFMT MTIF2 MTLN MTMR8 MTR MTREX MTTP MUC12 MUC3A MUC4 MUC5AC MUCL3 MVB12A MX1 MYC MYCN MYEOV MYH7 MYL3 MYO15A MYO1G NACA NAP1L5 NARS1 NAT10 NBL1 NBN NBPF11 NCR2 NDC80 NDST1 NDUFA9 NDUFAF1 NDUFC2 NECAP2 NEDD4L NEDD8-MDP1 NEDD9 NES NEUROD1 NFIX NIBAN3 NIPAL2 NKAPD1 NKX2-2 NKX6-3 NLGN3 NLRX1 NMBR NME7 NME9 NMT1 NODAL NOL11 NOL12 NOL6 NOL7 NONO NOP10 NOP53 NOX4 NPAS4 NPIPA3 NPM3 NR2F1 NRL NSUN3 NTRK2 NTRK3 NUDC NUDT12 NUDT15 NUDT17 NUDT5 NUDT9 NUP107 NUP58 NUP62CL NUP88 NUTM1 OLFM3 OLFML3 OMP OPA3 OPN1LW OPN4 OR3A2 OR51D1 OS9 OSGEP OTOP3 OTUD3 OXSM P2RX1 PABIR3 PABPC5 PACRGL PAFAH2 PAGE1 PAH PAN2 PARP12 PAX8 PAX9 PBDC1 PBXIP1 PCCB PCDH11Y PCDH8 PCDHGC3 PCOLCE PCP4L1 PCSK2 PDE4B PDE4D PDE6B PDGFRA PDGFRB PDPN PDZK1IP1 PDZRN4 PEBP4 PEX3 PFDN1 PFDN5 PFDN6 PHYHD1 PIF1 PIGT PIH1D2 PIK3R4 PIN4 PIR PKD1L2 PLA2G2E PLA2G3 PLD4 PLEKHA4 PLEKHA6 PLEKHG4 PLEKHM3 PLGRKT PLPP7 PLPPR1 PLVAP PMIS2 PMVK PNLDC1 PNLIPRP2 POLR1F POLR3B POLR3C POM121 POM121C POM121L12 POM121L2 PON3 POTEJ POU2AF3 POU5F1B PPIH PPIP5K2 PPP1R10 PPP1R12B PPP1R14D PPP1R15B PPP1R2B PPP1R42 PPP1R8 PPT1 PRCC PRDM1 PRDM11 PRDM6 PRIM1 PRIM2 PRND PROC PRP4K PRPF38B PRPSAP1 PRR15L PRR20A PRR20E PRR20G PRR23E PRSS33 PRSS38 PRSS55 PRSS8 PRTN3 PSD4 PSENEN PSG1 PSG2 PSG6 PSG7 PSG9 PSKH2 PSMB10 PSMD3 PSMD5 PSMD6 PSPC1 PTCH1 PTGDR PTGFR PTGIR PTGS1 PTRH2 PUM3 QARS1 QRFP QRSL1 RAB17 RAB18 RAB19 RAB29 RAB38 RAB3GAP1 RAB41 RAB6C RAB6D RABL2A RABL3 RAI2 RALGAPA1 RAPGEF6 RARA RARS1 RASGRP4 RBBP5 RBBP9 RBFOX2 RBM18 RBM22 RBM25 RBM28 RBM3 RBM34 RBM39 RBM41 RBM46 RBM47 RBM6 RBMY1B RBMY1D RBMY1E RBMY1F RBMY1J RCC1 RCVRN RDM1 REC8 RECQL5 REPIN1 RERG RETN RFC3 RFX4 RFX5 RGS7BP RHCG RIGI RINT1 RIOK2 RIOX1 RNASEL RNF111 RNF112 RNF113A RNF115 RNF169 RNF183 RNF185 RNF20 RNF43 RNF5 ROBO2 RORC RP1L1 RPA2 RPAIN RPF1 RPL10L RPL21 RPL23 RPL24 RPL27 RPL37 RPL37A RPL5 RPL9 RPS12 RPS3 RPS6KB2 RPS6KC1 RPS7 RPS9 RPSA2 RRN3 RSPH9 RTL1 RTL4 RTN2 RTN4IP1 RTRAF RTTN RUVBL1 RXFP4 S100A14 S100A9 S100B S1PR3 SACK1A SAE1 SAMD13 SAP30BP SARS2 SATL1 SBSN SCARA5 SCARF1 SCFD2 SCGB1D2 SCGB2A1 SCGN SCIN SCN4A SCT SDHAF3 SDS SEBOX SEC14L1 SELENBP1 SEMA4A SEMA5B SEPTIN1 SERBP1 SERPINB5 SERPING1 SETD4 SETDB1 SF3B3 SFT2D3 SFTPD SGCA SGIP1 SGMS2 SH2B2 SH2D7 SH3BGRL SHF SHISAL1 SHLD3 SHOC1 SHOX SHROOM4 SIGLEC5 SIGLEC9 SIKE1 SIRT2 SIX6 SKOR2 SLC16A11 SLC18B1 SLC1A3 SLC22A6 SLC25A18 SLC25A32 SLC25A45 SLC25A53 SLC26A1 SLC26A2 SLC26A4 SLC27A5 SLC2A5 SLC33A1 SLC35A2 SLC38A11 SLC38A4 SLC38A5 SLC38A9 SLC39A10 SLC39A12 SLC39A2 SLC41A3 SLC4A1 SLC50A1 SLC52A3 SLC5A5 SLC6A16 SLC8A2 SLFN11 SLFN12 SLITRK2 SLITRK3 SMN1 SMPDL3A SMPDL3B SNAP23 SNAP25 SNCG SNRPC SNRPD1 SNRPE SNRPF SNURF SOCS2 SOST SOX14 SOX4 SP100 SP110 SP7 SP8 SPAAR SPACA5 SPAG17 SPATA12 SPATA13 SPATA18 SPATA6L SPATA9 SPEF1 SPEF2 SPG11 SPHKAP SPOCK2 SPOCK3 SPON1 SPRYD4 SRA1 SREK1IP1 SRPRB SRSF8 SSBP1 SSPN SSR2 STAM STARD10 STAT5A STEAP4 STH STIL STK11IP STMND1 STRA6 STT3A STX1B STYK1 SULT1A2 SULT1A3 SULT1A4 SULT1B1 SULT1C2 SUPT16H SYCN SYSRN SYT1 SYT17 SYTL1 TACR2 TAF1 TAF1C TAF2 TAL1 TARS2 TBC1D19 TBC1D28 TBC1D3G TBC1D3H TBC1D8B TBCK TBL1X TBX5 TCAF1 TCEAL9 TCF23 TCL1B TCN2 TDRD1 TDRD15 TEKTIP1 TENT2 TERB1 TEX12 TEX19 TEX29 TFAP2E TFF2 TFR2 TGM1 THAP10 THBS2 THOC3 THSD7A TIAL1 TIGD4 TIMELESS TIMM10B TIMM22 TIMM23 TK2 TKTL2 TLCD3B TLDC2 TLR9 TMC2 TMEM106A TMEM114 TMEM126A TMEM139 TMEM161B TMEM213 TMEM233 TMEM238L TMEM239 TMEM242 TMEM254 TMEM26 TMEM33 TMEM39A TMEM40 TMEM42 TMEM89 TMEM92 TMF1 TMOD3 TMPRSS13 TMPRSS4 TMSB15A TMSB15B TMT1B TNC TNRC18 TNS1 TNXB TOGARAM2 TOMM40L TP53AIP1 TPD52L1 TPH1 TPH2 TPX2 TRAIP TRAM1L1 TREH TRIB3 TRIM15 TRIM16 TRIM17 TRIM23 TRIM27 TRIM29 TRIM36 TRIM58 TRIM6-TRIM34 TRIP11 TRMT10A TRMT2B TRMT6 TRPA1 TRPC3 TRPC5 TRPV1 TSEN2 TSLIG2 TSNAX TSPAN10 TSPAN12 TSPAN19 TSPOAP1 TSPYL5 TTC33 TTC5 TUBA1A TUBA3C TUBA4B TUBGCP3 TUFT1 TUSC2 TVP23A TYSND1 U2AF1L4 UBA1 UBE4A UBLCP1 UBN2 UBR1 UBXN4 UBXN8 UGT3A2 UGT8 UNC13C UNC45A UPK1A UPK2 UPK3BL1 UPK3BL2 UQCC1 UQCC3 UQCC6 USE1 USP18 UTP23 UTP25 VAMP8 VAV1 VCAN VCF2 VDAC1 VGLL4 VHLL VILL VKORC1 VMP1 VPREB1 VPS45 VSX1 VSX2 VTA1 WDPCP WDR13 WDR19 WDR46 WDR5 WFDC1 WNT2B WNT5A WT1 WWOX XAGE1B XAGE3 XIAP XKR6 XKRX XPNPEP2 XPOT XTBD1 YEATS4 YKT6 YPEL4 ZBED3 ZBTB20 ZBTB33 ZBTB40 ZC3H6 ZC3H7B ZC3HAV1 ZCCHC12 ZCCHC8 ZDHHC1 ZDHHC15 ZDHHC19 ZFHX2 ZFP37 ZFP57 ZFYVE16 ZFYVE26 ZGLP1 ZIM2 ZKSCAN8 ZMYM3 ZNF132 ZNF134 ZNF136 ZNF138 ZNF14 ZNF155 ZNF17 ZNF175 ZNF182 ZNF189 ZNF221 ZNF223 ZNF230 ZNF233 ZNF234 ZNF253 ZNF266 ZNF268 ZNF273 ZNF280B ZNF280C ZNF283 ZNF302 ZNF311 ZNF317 ZNF331 ZNF343 ZNF345 ZNF346 ZNF417 ZNF43 ZNF431 ZNF486 ZNF501 ZNF530 ZNF540 ZNF543 ZNF578 ZNF582 ZNF613 ZNF620 ZNF630 ZNF649 ZNF665 ZNF677 ZNF681 ZNF711 ZNF724 ZNF729 ZNF730 ZNF737 ZNF777 ZNF790 ZNF804A ZNF81 ZNF836 ZNF875 ZNF880 ZNF99 ZNG1E ZNG1F ZNHIT6 ZP1 ZRANB2 ZSCAN12 ZSCAN16 ZSCAN22 ZSWIM1 ZSWIM3

Column: 41598_2025_7579_MOESM6_ESM.xlsx-Adipocyte-SCN4A
Genes (19): ABCD2 ADRA1A ANGPTL8 AOC2 AOC3 AQP7 AVPR2 CDO1 CIDEC EN1 HAS1 HAS2 MLXIPL MYMX PALMD PTX3 SHOX2 SPAAR TBX15

Column: 41598_2025_7579_MOESM6_ESM.xlsx-Bone-SLC4A1
Genes (35): APOBEC3B BPI CCL3 CEACAM4 CFP CSF3R CTSW FGFBP2 GATA1 GCNT7 GNA15 ICAM4 ITGAM LCN2 LILRA2 LILRB3 LTF MYO1F NKG7 NLRP3 PADI4 PRAM1 PRTN3 RASGRP4 RETN S100A9 SEC14L3 SIGLEC5 SPATC1 SPN TAL1 TNF TRIM58 TSPO2 VPREB1

Column: 41598_2025_7579_MOESM6_ESM.xlsx-Breast-ALX4
Genes (20): AKR1B15 ALOX15B ARHGEF38 ATP6V1B1 AZGP1 CST9 EFHD1 ELF5 EN1 GJC3 GLRA3 IL17B KRT15 LGALS7 LGALS7B MGP MYEOV RAB6C RNF39 SCGB1D2

Column: 41598_2025_7579_MOESM6_ESM.xlsx-Cardiovascular-MYOM2
Genes (33): ABRA ADPRHL1 ALPK2 APOBEC2 CAV3 CHRNE CKMT2 CMYA5 GRM1 HSPB7 KBTBD12 KCNJ4 LRRC49 LSMEM2 MB MYBPHL MYH6 MYH7 MYL2 MYL3 MYL7 MYO18B MYOM3 NMRK2 NPPA PEBP4 PGAM2 PLPP7 PPP1R1C SGCA SPHKAP TXLNB UNC45B

Column: 41598_2025_7579_MOESM6_ESM.xlsx-Digestive_tract-GUCA2B
Genes (115): ABCG8 ACY3 ADGRG4 ALDH3A1 ANPEP AOC1 APOA1 APOB ATOH1 B3GALT5 B4GALNT2 BPIFB1 CA9 CALML4 CAPN13 CAPN9 CCK CCKBR CCL26 CDC42EP5 CDHR2 CDX2 CEACAM1 CEACAM18 CES3 CHST5 CREB3L3 CTSE CYP2D6 CYP4F11 DDC ERICH4 ERLN FAM3D FCGBP FFAR4 FUT2 GAL3ST1 GALNT8 GATA4 GIPR GLOD5 GLTPD2 GPR35 GPX2 GUCA2B HAP1 HAPLN4 HNF1A HOXB13 HOXD12 ISX KCNK10 KRT20 LEFTY1 LGALS9B LGALS9C MLXIPL MTTP MUC12 MUC3A MUC4 MUC5AC MYEOV MYO7B NAALADL1 NEU4 NEUROD1 NHERF4 NKX2-2 NKX6-3 NR0B2 OMP PHGR1 PPP1R14D PRAC1 PRAC2 PRR15L R3HDML REG1A RNF186 RXFP4 S100P SAMD13 SCGN SCT SH2D7 SLC17A8 SLC26A2 SLC28A1 SLC2A5 SLC5A5 SLC6A7 SLC7A9 SSTR1 SULT1A2 SULT1A4 SULT1B1 TFF1 TFF2 TFF3 TLDC2 TM4SF5 TMEM139 TMEM238L TMEM92 TPH1 TREH TRIM15 TRIM31 UNC5CL VIL1 VILL XPNPEP2 ZSCAN4

Column: 41598_2025_7579_MOESM6_ESM.xlsx-Epidermis-FAT2
Genes (54): ACSBG1 AJUBA ALDH3A1 CALML5 CARD14 CNFN COXFA4L2 CPA4 CYP27C1 DCST1 DCST2 EN1 FAM180B FAM25A FOXN1 GAL3ST4 GDPD2 GNG14 GPRIN2 IL34 KLF8 KLK14 KLK5 KLK7 KRT15 KRT3 KRT31 KRT5 LCE1D LCE1F LGALS7 MT4 PGLYRP4 PLA2G3 PSG7 PSORS1C2 PTGS1 RAB38 RAPGEFL1 S100A3 SBSN SERPINB5 SLC39A2 SOX15 TFAP2E TMEM40 TMPRSS13 TP53AIP1 TRIM29 TRPM1 TSPAN10 TUFT1 XKRX ZIC4

Column: 41598_2025_7579_MOESM6_ESM.xlsx-Kidney-SLC7A9
Genes (36): ACSF2 ALX1 AOX1 AQP6 ATP6V1B1 BHMT BSND CDH16 CLCNKA DAO DMRT2 ERICH4 FMO4 FREM2 GLYATL1 HNF1A HNF1B HPD KLHDC7A MCCD1 NAT8 NOX4 NPHS1 PAH PCK1 PDZK1IP1 PLPPR1 PRODH2 SLC22A11 SLC22A7 SLC28A1 SLC2A9 SLC5A10 SPP1 SULT1C2 TMEM213

Column: 41598_2025_7579_MOESM6_ESM.xlsx-Liver-PON1
Genes (60): A1BG ACOX2 ADRA1A AGT ANGPTL8 AOX1 APOA1 APOC1 APOC3 ASGR1 ASGR2 BHMT C4B CA5A CBS CDO1 CES1 CFB CNDP1 CREB3L3 CYP2D6 CYP4F11 DAO ETNPPL F2 FMO4 FMO5 FYB2 GDF2 GJB1 GLYATL1 HMGCS2 HPD HYAL1 IL1RAP IL27 INHBE ITIH3 KDM8 KLKB1 LRG1 MLXIPL MTTP NEU4 NR0B2 PAH PCSK9 PFKFB1 PGLYRP2 PIPOX PON3 PROC SDS SERPINA1 SERPINA5 SERPINC1 SLC22A7 SLC27A5 SPDYC TFR2

Column: 41598_2025_7579_MOESM6_ESM.xlsx-Lung-SLC11A1
Genes (30): ADGRF5 AGBL1 AGER CCDC190 CEACAM6 CES1 CLEC14A CSF2 CYP2F1 FGFR4 FOLR1 GPRIN2 GRP HLA-DMA HMCN1 LILRB3 LRRN4 NAPSA NOTCH4 PEBP4 PLA2G3 PTGIR S100A3 SEC14L3 SFTPA2 SFTPD SHROOM4 SPOCK2 TBX5 TREM2

Column: 41598_2025_7579_MOESM6_ESM.xlsx-Muscle-SCN4A
Genes (58): ABRA ADPRHL1 AGBL1 ALPK2 APOBEC2 ASB12 ASB2 ATP1A2 ATP2A1 CA3 CACNA1S CASQ1 CAV3 CHRNA1 CIMIP2B CKMT2 CLCN1 CMYA5 CSRP3 EN1 GADL1 GRIP2 HSPB7 IGFN1 JPH2 KBTBD12 KLHL31 KLHL33 LSMEM2 MYH7 MYL3 MYLK2 MYO18B MYOM3 MYOZ1 MYOZ3 NMRK2 PAX7 PEBP4 PGAM2 PLCD4 PLPP7 PRSS56 PYGM RTN2 SGCA SH3BGR SMTNL1 SMYD1 TMEM233 TMOD4 TNFRSF13B TNNC2 TNNT1 TRIM72 TXLNB UCP3 UNC45B

Column: 41598_2025_7579_MOESM6_ESM.xlsx-Neural-GAS7
Genes (183): ACOT7 ADCYAP1 ADORA1 AGAP2 AGT AMER3 ANK2 ANO4 APLNR ARPP21 ASIC2 ASTN1 ATL1 BHLHE22 BRINP2 C1QL2 C1QL3 C1QTNF4 CA14 CACNG2 CACNG8 CALHM1 CCDC184 CCK CCKBR CDH18 CELF3 CHST8 CLVS1 CMTM5 CNDP1 CNRIP1 CNTN2 CNTNAP5 COL26A1 COLGALT2 CORO2B CORT CPNE6 CRHR2 CXXC4 DCC DCLK1 DIRAS2 DTNA EHD3 ETNPPL EXTL1 FAM133A FGF14 FGF17 FRMPD2 FSTL5 GABBR1 GABRA2 GABRA3 GABRA5 GAL3ST1 GAP43 GDAP1L1 GLRA3 GPR158 GPR37L1 GPR62 GRIA1 GRIA4 GRIK1 GRM4 GRM5 HAP1 HAPLN4 HIPK4 HTR2C HTR5A IGLON5 IGSF21 JPH3 KCNC2 KCNE5 KCNF1 KCNH7 KCNIP1 KCNIP3 KCNJ4 KCNN3 KHDC1 KIAA0513 KIF6 KLHL35 L1CAM LANCL2 LCTL LINGO1 LRRC3B LRRC4B LRRTM1 LRTM2 LSAMP MANEAL MAP1A MAPK10 MATK MBP MEPE MGAT5B MSANTD1 NAP1L3 NAP1L5 NCAM1 NEU4 NEUROD1 NEUROD2 NGEF NKX2-2 NLGN3 NPAS4 NTNG1 NTRK2 NTRK3 OLFM3 OR2L13 PAX7 PCDH11Y PCDH8 PCDHGC3 PCDHGC5 PCP4L1 PCSK1 PCSK2 PIRT PLEKHB1 PLPPR1 PNOC PPP2R2C RAB6C RFX4 RGS7BP RIMBP2 RLBP1 RNF112 ROBO2 RPE65 RTBDN S100B SEMA5B SFXN5 SGIP1 SH3TC2 SHC4 SLC17A8 SLC1A3 SLC25A18 SLC25A48 SLC8A2 SLITRK2 SLITRK3 SNAP25 SNTG1 SNURF SPHKAP SPOCK3 ST18 STH STX1B SYT1 SYT17 TAGLN3 TCEAL5 TCEAL7 TMEM233 TMPRSS5 TRAM1L1 TREM2 TRIM2 TRPC5 TVP23A VSNL1 VSX1 YPEL4 ZIC1 ZIM2 ZMAT4 ZNF804A

Column: 41598_2025_7579_MOESM6_ESM.xlsx-Pancreas-AQP8
Genes (11): CCKBR CEL CELA3A CTRC CTRL CUZD1 GPHA2 KLK1 LEFTY1 NPHS1 SYCN

Column: 41598_2025_7579_MOESM6_ESM.xlsx-Prostate-EPHA3
Genes (25): ALOX15B BEND4 CCK CDC42EP5 CFAP69 CHRNA2 COL13A1 GJC3 HOXB13 KLK2 KLK3 PEBP4 POTEH PRAC1 PRIM2 PRKG2 QRFP RAB6C SLC39A2 SOX14 SP8 SPOCK3 STEAP1 TMSB15A ZNF613

Column: 41598_2025_7579_MOESM6_ESM.xlsx-Uterus-DNAH9
Genes (62): ARMC3 ASIC2 ATP6V1B1 C1QTNF6 CAPS2 CATIP CCDC60 CCDC81 CFAP157 CFAP206 CFAP43 CFAP57 CFAP70 DCDC1 DRC11 DRC12 DRC7 DYNLRB2 EFCAB12 EFHC2 ENO4 ERLN FYB2 GAS2L2 GLI1 GP5 HOXA6 HOXB4 HOXC5 HOXD9 HTR1E HYDIN IGFN1 LEFTY2 LGR5 LRGUK LRRIQ1 NMBR NME9 NPAS4 NUP62CL PIH1D2 PPP1R42 PRSS33 PTGFR RABL2A REC8 RERG RSPH9 SLC16A11 SLITRK3 SPAG17 SPATA18 SPATA6L SPEF1 STMND1 TCF23 TOGARAM2 TUBA4B WNT5A WT1 ZCCHC12

Column: 41598_2025_7579_MOESM8_ESM.pdf-0-MRG_name
Genes (32): ASCL1 CDX2 CEBPA CEBPB E2F1 EPAS1 ESR1 FOXA1 FOXA2 GATA3 GATA4 GATA6 HNF1A HNF1B HNF4A MEF2C MYF5 MYOD1 MYOG NANOG NEUROD1 NKX2-1 PAX6 POU5F1 PPARG SIX2 SOX2 SOX9 SRF STAT5A TCF7L2 WT1

Column: 41598_2025_7579_MOESM9_ESM.pdf-1-SGCA
Genes (31): ABRA ADPRHL1 ALPK2 APOBEC2 CAV3 CHRNE CKMT2 CMYA5 GRM1 KBTBD12 KCNJ4 LRRC49 LSMEM2 MB MYBPHL MYH6 MYH7 MYL2 MYL3 MYL7 MYO18B MYOM2 MYOM3 NMRK2 NPPA PEBP4 PLPP7 PPP1R1C SPHKAP TXLNB UNC45B

Column: 41598_2025_7579_MOESM9_ESM.pdf-2-GPR35
Genes (7): GAL3ST1 HAPLN4 NEU4 PHGR1 SLC2A5 SSTR1 TLDC2

Column: 41598_2025_7579_MOESM9_ESM.pdf-3-PRR15L
Genes (9): CALML4 CEACAM1 FAM3D FCGBP FUT2 SLC26A2 TFF3 UNC5CL XPNPEP2

Column: 41598_2025_7579_MOESM9_ESM.pdf-4-S100A3
Genes (42): ACSBG1 AJUBA ALDH3A1 CALML5 CARD14 CNFN CPA4 CYP27C1 DCST1 EN1 FAM180B FAM25A FAT2 FOXN1 GDPD2 GPRIN2 KLK14 KLK5 KLK7 KRT15 KRT3 KRT31 KRT5 LCE1D LCE1F LGALS7 MT4 PGLYRP4 PLA2G3 PSG7 PSORS1C2 SBSN SERPINB5 SLC39A2 TMEM40 TMPRSS13 TP53AIP1 TRIM29 TRPM1 TSPAN10 XKRX ZIC4

Column: 41598_2025_7579_MOESM9_ESM.pdf-5-FMO5
Genes (5): A1BG CYP2D6 FMO4 KLKB1 PON3

Column: 41598_2025_7579_MOESM9_ESM.pdf-6-ITIH3
Genes (7): ASGR1 HPD IL1RAP NEU4 PIPOX SDS TFR2

Column: 41598_2025_7579_MOESM9_ESM.pdf-7-Unnamed_504
Genes (32): ADGRF5 AGBL1 AGER C1orf116 CCDC190 CEACAM6 CES1 CLEC14A CSF2 CYP2F1 FGFR4 FOLR1 GPRIN2 GRP HLA-DMA HMCN1 LILRB3 LRRN4 NAPSA NOTCH4 PEBP4 PLA2G3 PTGIR S100A3 SEC14L3 SFTPA2 SFTPD SHROOM4 SLC11A1 SPOCK2 TBX5 TREM2

Column: 41598_2025_7579_MOESM9_ESM.pdf-8-SLC1A3
Genes (93): ACOT7 ADCYAP1 AGAP2 ANK2 ANO4 ASIC2 ASTN1 C1QL2 CA14 CACNG8 CCKBR CDH18 CELF3 CHST8 CNDP1 CNRIP1 CNTNAP5 COL26A1 CORO2B CPNE6 CRHR2 DCLK1 DTNA EHD3 EXTL1 FGF14 FGF17 GABRA2 GABRA3 GAL3ST1 GAS7 GDAP1L1 GLRA3 GPR158 GRIA1 GRIA4 GRM4 HIPK4 HTR2C HTR5A IGLON5 IGSF21 JPH3 KCNF1 KCNIP3 KCNN3 KHDC1 KIAA0513 KLHL35 LANCL2 LRRC4B LRRTM1 MAPK10 MATK MEPE NCAM1 NEUROD1 NKX2-2 NTNG1 NTRK2 NTRK3 OLFM3 PAX7 PCDH11Y PCDH8 PCSK2 PLPPR1 PPP2R2C RFX4 RIMBP2 RLBP1 RNF112 RPE65 RTBDN SEMA5B SFXN5 SGIP1 SLC25A48 SLC8A2 SLITRK3 SNTG1 SPHKAP ST18 STX1B SYT1 SYT17 TAGLN3 TREM2 TRIM2 TRPC5 VSNL1 VSX1 ZIC1

Column: 41598_2025_7579_MOESM9_ESM.pdf-9-Unnamed_473
Genes (12): AQP8 CCKBR CEL CELA3A CTRC CTRL CUZD1 GPHA2 KLK1 LEFTY1 NPHS1 SYCN

Column: 41598_2025_7579_MOESM9_ESM.pdf-10-C1orf116
Genes (6): ALOX15B CFAP69 COL13A1 EPHA3 TMSB15A ZNF613

Column: 41598_2025_7579_MOESM9_ESM.pdf-11-KLK2
Genes (11): BEND4 CHRNA2 HOXB13 KLK3 POTEH PRAC1 PRKG2 QRFP RAB6C SOX14 SP8

Column: 41598_2025_7579_MOESM9_ESM.pdf-12-EFHC2
Genes (30): ARMC3 C1orf87 CATIP CCDC60 CCDC81 CFAP206 CFAP43 CFAP57 DCDC1 DNAH9 DRC12 DRC7 ENO4 GAS2L2 GP5 HTR1E HYDIN LRGUK LRRIQ1 NMBR NPAS4 NUP62CL PIH1D2 PPP1R42 PRSS33 RSPH9 SPAG17 SPATA6L STMND1 TUBA4B
